Paper: PMC7672319 (part 5 of 7)
Source: Rummagene, which extracts columns of genes from supplementary tables. Genes are given as human symbols even where the study used another organism, and not in the table's order.

Column: mmc4.xlsx-ApoptosisMSigDB62_ORdeath-GRAESSMANN_RESPONSE_TO_MC_AND_DOXORUBICIN_UP
Caption: Supplementary Table 4
Genes (609): SPON2 WIPI1 POLK GPN3 APOBEC1 RAB43 DDR1 SKIC8 MTHFR STARD10 C11orf68 PITPNM2 HSD11B2 CSTB SRR CCDC117 IFT27 MPP4 SAC3D1 ASS1 MYCBP SLC25A22 PPP2R5D LRR1 EEIG1 TRMT5 PTPN11 NAPA SPRYD4 KCTD12 IFI30 GATA3 RNF103 CD68 SLC31A1 CD84 H3C14 PCTP SERPINB5 PDXP CALHM2 NUDCD2 PRKRA PLEK2 GSTA4 CDC25A DNAJB9 PGF HYAL2 ACOT6 SPEF1 PPP1R37 PDE4DIP COL18A1 SNCG PPIF OPN1SW ECE1 ZMAT3 SUSD6 TCF7 ICAM5 BAIAP2 ATP6V0E2 FRMD8 PLAAT3 SDC1 ALDH2 IDH1 UBE2O ADRB2 PVALB WRAP53 GPHA2 MXD4 ST6GALNAC4 SBK1 LLGL2 DUSP9 PHLDA3 ZNRF2 CNTRL SEPHS2 TANGO2 PTPN1 CPOX SLC35A5 PDLIM5 RHPN2 SLC27A1 CD55 PDRG1 STOML2 MAFB HRAS SH3GLB2 ATP13A2 COPS9 DEPDC7 PITPNM1 DGAT2 IKBIP ENO2 WNT7B EHD4 SLC37A2 SNX2 CBX1 MYO1H MSH6 IFNW1 ABHD5 TRIM11 ZFYVE21 NATD1 HEXB GDF15 HSD17B4 ANKRD10 RHOD PLA2G6 TUBA4A UNC119B PDGFA PROCR MSRB1 AOX1 ARL16 LGALS9 ALOX12 PRCP INPP5B IL18 KLHL22 NAA35 SFI1 FZD7 DCAF1 SLC18A1 CD27 SAP18 RAB11FIP5 FAABTP SPA17 H3C4 ZMIZ2 RECQL4 IRGM ITGA6 TRIM32 SSX2IP SMOX CRLF1 RNF181 PPP1R15A APOH OGFRL1 ALS2 TPP1 TM7SF3 SORD GSN TMEM41A ENDOD1 CITED4 BTG2 STK17B RNASEH2C TMC6 CNBD2 DPH7 RXRB CYP2F1 ATP6V0D1 LY6D PLEC DAB2 ENDOG GUSB IDUA AGTPBP1 TKFC MMP15 CELF4 IL6R GALM STARD5 USP2 GPSM1 PHGDH PSRC1 FLCN KLF17 EOGT RAB40C AGPAT5 SP6 REN BMP1 PERP C19orf47 FAS PLXNB2 KLF6 ATOX1 RAP2A NPC2 ATG3 SLC9A1 SH3YL1 CORO2A CAPG TEPSIN PHYKPL DCXR IL15 IMPACT DGKQ ANGEL1 STIM1 TGM2 LPIN1 JADE1 SP110 HIGD1A DEXI DMPK RAD9A CRACR2B LGALS3BP KLHL42 ERCC5 MASP1 PKDCC CRIP2 TLR2 TSPAN33 CCS PLA2R1 RPE LENG1 AKR1B1 RIN2 PLEKHG6 FAM110A EFNB1 MORC4 CBY1 CRAT MAPRE3 MAP1LC3A ATP6V0B CDKN1A MCEE MAN2B1 CAPN10 F11R GPLD1 EXTL1 DFFB G3BP1 ADAMTS7 EGR2 PYGO2 BCAR1 C6orf132 ROM1 TSPAN13 FA2H LBX2 LANCL1 PSAPL1 SNX16 UGT1A3 NR4A1 KRT5 POM121 SLC7A7 RASSF5 SH2D3C GDE1 PADI3 TP53INP1 SLC19A2 ARHGAP27 LIF CUL4A RNF135 IVD HLA-DRB1 CENPT LPGAT1 UBE2T EOLA1 EXOC8 THYN1 UBA7 HHATL PAQR4 HOXA5 ELAPOR1 TMEM158 TMEM150A RALGPS1 ICMT FEZ1 RFNG CYSRT1 GRINA HGSNAT ZNF281 LHX2 GKAP1 DNAJB2 FAH LMAN2 AHNAK PADI1 SDHAF1 DGKA ALDH4A1 FDXR PPM1B PMM1 STAT1 CCNG1 MAPK9 TMEM184B PPM1M PNP PRKD2 CTR9 HPN TREX1 ACER2 CTSB FBXW4 TMBIM1 VEGFA RNPEP AAMDC CARHSP1 ST3GAL2 SCN1B ACAD11 JUP PADI2 NANOS1 TMEM40 APAF1 NBEAL2 CCDC166 SH3BGRL3 TNNI1 EFNB3 CLBA1 ITGB4 PTGR1 FZD5 TACC3 AK4 NHERF2 FKBP9 SLC39A4 FAM43A DDIT4L BET1L PITPNC1 FBXL20 LYNX1 ARPP21 CKAP2 RB1 SLC33A1 OVOL1 GPAT4 TP53INP2 EMP3 EFNB2 FOSB C1QTNF1 OSGIN1 SMIM7 CENPE COTL1 NDRG4 TFCP2L1 SCMH1 EI24 TGFB3 NXN PTHLH DOLK EIF4E3 DCBLD1 SACK1H ALAS1 LMO4 ABTB1 GTSE1 SCARB1 UFSP1 MAFG HS6ST1 NID2 GAL3ST1 XRCC1 PPP5C NT5DC3 RBL2 POLRMT GSTZ1 PM20D1 CDK18 TMOD1 GSTA2 SURF4 ISLR ITPKA USP20 SLC6A8 RBM38 ZBTB8A LACTB PKP1 APOF NUDT22 TMEM38A EDEM1 S100A13 RNF128 NPTX1 MSI2 FETUB NDUFA11 SHISA2 HMOX1 PDGFB BRIX1 RIPK4 SLC20A1 ACAD8 NCOA1 PIAS3 INPP5D FBXO33 SLC12A7 SLC25A29 NAT9 S100A3 DNAJB1 ENTR1 CIRBP GTF2B CPT2 TBC1D8 CLP1 PATZ1 CORO1A CDR2L PURG ADAM8 MARVELD1 PKP3 MX2 HAGH UBALD2 FGF18 PRKCD TRAFD1 PDLIM1 VASN TRIM7 LDB3 DAPK1 GLCCI1 DNAJC9 TWF2 ZNF296 ZNF385A E2F1 TNFRSF18 MAPKBP1 SH3BGRL2 NINJ1 RBM43 GGA2 SLC66A3 COL11A2 ROGDI PDK4 ZNF185 HSBP1 FUCA1 ERGIC3 DOP1B ALKBH4 CABYR TPRA1 AMPD2 MRPL28 ANGPT4 SPC25 ABCB10 TINAGL1 GPR146 MTFR1L PLPBP ABHD4 CXCR4 RIDA RUSC1 TOR2A CROT BCL2L11 ATP6V1D SERINC3 LRRC56 ETFDH SIDT2 PFN2 CDK2AP2 PTGER1 ZFAND2A LRRC57 DBT ITGA2B RABGAP1 SESN2 LZTR1 GPD1 MXD3 DCAF4 PCYOX1 CAMK2B DRAM1 TOR3A TRAF4 NLRX1 RIPOR1 CASQ2 DNM2 ZNF503 LDLRAP1 HMG20B CLEC4G KCTD10 GSS MDM2 SGPP1 TTLL1 SRXN1 OPLAH PPM1A N4BP2L1 MTARC2 TBX2 ST14 ANKRD17 UTRN RASA4 TBC1D24 TMEM191B DPP7 H2AC25 GNS ALDH1L1 ANGPTL2 DAXX MMD EFNA1 CHAC1 MAPRE1 NOS3 HES6 RAP2B ARMC7 ACOX2 GLUD1 ARAP2 FAM216A ARVCF LASP1 SRF PTP4A1 EXOC4 SELENOS IRF6 SNF8 AK1 FAM50A NFATC3 UBE2I HSPA1B FAM32A IKBKE ZNF703 TUFT1 IFITM10 IRAK1BP1 DNAJC18 ZNF394 STX3 RDM1 ULK1 FOXJ1 SHMT2 RIC8A EPHX1

Column: mmc4.xlsx-ApoptosisMSigDB62_ORdeath-GRAESSMANN_RESPONSE_TO_MC_AND_SERUM_DEPRIVATION_DN
Caption: Supplementary Table 4
Genes (83): RAMP3 HOMER1 HIGD1A TES SLC66A2 MKNK1 ODF2 UBXN2A PORCN DNM1 PKP2 GP1BB BCL2L2 PIGU DNAJB6 SERPINB1 CDR2 ABCD4 DLL4 HID1 TSPAN33 THSD1 PPFIA4 GYS1 GBE1 RAPGEF3 KIF2A POLR3K PLAGL2 PAXIP1 MT2A GCNT2 NASP CLDN9 TPD52 PKP1 MED24 ZC3H3 NISCH SLC25A29 INSRR KDELR3 PVR ATXN7 ENO2 TXNDC11 KRT14 EPB41L4B TPM3 CA9 CASP6 GPR35 SERPINE1 LHPP LPIN1 CLDN3 CRB3 IL24 CNDP2 EMC4 PHEX PDLIM7 EFHD2 SLC25A14 KLK9 COPB2 AS3MT VEGFA ERO1A REM2 GALK1 ZNF706 MAN2B2 CSDC2 PRKCA RAB2A CDC37 MPHOSPH6 IL15RA NAAA ALX3 TMEM191B TNNT2

Column: mmc4.xlsx-ApoptosisMSigDB62_ORdeath-GRAESSMANN_RESPONSE_TO_MC_AND_SERUM_DEPRIVATION_UP
Caption: Supplementary Table 4
Genes (208): IFIH1 TMEM167A TRIM21 ADCY3 CDCA3 DAPK2 BOC SENP1 IFI44 LY75 SMG6 DDX60 SP100 BGN CFB UROC1 ANGPT1 PCDHB15 PDE7A IFIT3 PARP12 PES1 SLC9A8 PARP9 COL3A1 SELENOP GBP7 PHLDB2 RNF144B GRHL2 CASD1 CCL2 RECK ZNF503 SFXN2 CCL7 TOR1AIP1 NNMT FJX1 ISG15 HSD11B2 MRPL57 MOCS1 ENC1 IGFBP7 PDGFRB TRIM8 GSTM1 TMPO DPF3 OXA1L TRIB2 PATZ1 NXNL2 TAP2 IAPP MEPCE ELN PRELP FSTL1 IHH KNG1 PPP1R10 N4BP2L1 HOXB7 CAPN6 MX1 TMT1A STAT1 TLR2 IFI35 MYOC GTF3C6 RFXANK SYCP3 IRF9 DMP1 TUBB4B CMPK2 POU3F4 TP53INP1 PARP3 PARP14 DNAJC27 MMD RBMX TSPAN33 STEAP4 UBA7 SOCS1 PCDHB16 CASP7 CNTNAP4 EGF DNM3 PRF1 RESF1 DKK3 IFIT1 ABI3BP FES RSAD2 FCGR3A IRF7 HOXB5 TRAFD1 OSGIN2 COL5A3 BST2 ELK1 NEUROG3 AQP1 OSR1 RTL6 PFDN5 TRIM25 ADCY7 ELOVL4 IRF2 CXCL10 TMEM151B INHBB PMEPA1 CDON NACC2 USP18 KCNMB2 CXCR5 COL5A2 SLC24A3 BCR IKBKB SLFN12 MEST ADAR LIPA PTHLH CPEB3 COL4A3 TXNDC16 KCNA6 KALRN CD2 MX2 HELZ2 EIF2AK2 TACR2 IFIT2 SP110 NECAB2 ATG10 OAS2 GHR HLA-E ZBP1 DLC1 HOXB8 NKX2-3 OGN CP KCTD12 CDK5R1 HIPK2 HSD11B1 CLIP1 PLEC TXNIP IRS1 LIFR SOD2 SLFN12L VDAC1 NMNAT1 ACTB PLA2G2E C3 NEDD9 TOR3A NUCLEOLIN TMEM140 ABCC8 RTP4 CRHR1 NCK1 PRSS23 UBXN2B COL9A1 CCN5 TLR3 IRGM PSMB10 CSF1 SAMHD1 USP25 RBM43 RIN2 STK11IP CEP112 HHAT LGALS3BP THEMIS2 IRF1 FBXW2 EBNA1BP2 MIGA2 FAS ZNF672 TRIM34

Column: mmc4.xlsx-ApoptosisMSigDB62_ORdeath-HALLMARK_APOPTOSIS
Caption: Supplementary Table 4
Genes (161): TAP1 CTNNB1 GPX1 SAT1 TIMP2 ROCK1 RNASEL BGN BNIP3L DNAJC3 GSN MCL1 GADD45A TOP2A DNAJA1 BAX BID RHOT2 CASP2 IFNB1 LMNA PTK2 EREG IRF1 AVPR1A PMAIP1 SMAD7 TGFB2 TSPO GSR GCH1 CD14 PDCD4 PLAT LUM IFNGR1 PSEN1 XIAP ERBB2 HGF ENO2 CYLD MGMT EGR3 LGALS3 TXNIP IL1A SATB1 DCN ANXA1 APP RELA TNF BCL2L2 VDAC2 TNFSF10 BRCA1 BMF BIRC3 FAS NEDD9 IL18 ADD1 CD69 BTG2 BCAP31 AIFM3 MADD PRF1 PDGFRB CLU TIMP1 ATF3 LEF1 CTH SC5D BCL2L11 EMP1 DFFA EBP DDIT3 GNA15 F2 CCND1 CFLAR ANKH CASP6 CD38 GUCY2D GADD45B NEFH CAV1 IL1B IL6 GSTM1 PPP2R5B H1-0 PSEN2 IGF2R CDK2 RETSAT WEE1 SOD2 BCL2L10 MMP2 ISG20 DIABLO BTG3 CASP1 CREBBP CD44 BCL2L1 SQSTM1 PPP3R1 FASLG CASP7 PLCB2 DAP3 TNFRSF12A IGFBP6 DNM1L ERBB3 SPTAN1 ETF1 CASP9 PAK1 CASP4 HMGB2 GPX3 BIK HSPB1 TIMP3 SOD1 CASP8 CCND2 CD2 DAP PPT1 DPYD BCL10 F2R CDKN1B PLPPR4 SLC20A1 RARA CDKN1A BMP2 HMOX1 TGFBR3 FDXR KRT18 GPX4 CCNA1 IFITM3 PEA15 CDC25B FEZ1 CASP3 JUN RHOB IER3

Column: mmc4.xlsx-ApoptosisMSigDB62_ORdeath-HAMAI_APOPTOSIS_VIA_TRAIL_DN
Caption: Supplementary Table 4
Genes (184): TNNI3 LIMD2 PCK2 IL24 VASP GRIN1 MNMIP1 HIF1A FSTL3 SLC27A5 ERBB2 SRD5A3 DEF6 ANGPTL4 GDF15 ICAM3 OSCAR NOL3 UTS2R BRSK1 ADRA2C PGAM2 PCDH11Y ASB2 TSC22D4 PCDHB2 TRIM16 PRDM13 KLK6 BARX1 PARD6G SEZ6L2 SAC3D1 SERPINH1 FOXS1 SPHK1 NR1H3 GALC TSPY2 ARAP3 TMEM121 EFNA1 TP53I3 PPP1R14A MYBPC2 SHC1 CCL19 KLF2 CCKBR SOX4 ZNF688 MEPCE KMT5C STK16 CACNA1E HEYL HOXB9 ICAM1 SH3GL3 PLEKHH3 FZD5 IMPDH1 H1-10 TRPM4 TNNT1 PYCR1 TYMP TWIST2 ERF H2AC8 HLA-DRB3 MRPL2 PAGR1 KYNU ISYNA1 F12 CYBA CDH2 POLR3E FOXD2 EPS8L1 DDAH2 SLC39A4 SLC15A3 FZR1 TRAF4 MTA1 STX6 S100A3 RPP25 GPR78 H2BC3 SH3BP1 COL6A1 NLE1 ZSCAN10 IFITM2 SLC16A5 FOXB1 TERT TIMP3 BLCAP FXYD5 COA7 ALDOC CCDC85B GFOD1 POMK LHPP FZD9 VAV3 BCL3 SNAPC2 APOE LRRC14 ADA ATCAY KCNA5 SMARCD2 PHLDA2 SLC1A5 ECHDC3 KISS1R MAGEA6 PLTP VCX2 MAPK8IP2 TAGLN2 SYNGR4 MAOA JUN MAGEE1 SLC29A1 NRAP GTPBP3 UCHL1 MAGEA3 TXNIP KCNG1 CD19 CDC34 SERPINB1 TSPY1 BEGAIN NMB TMEM45A UBIAD1 STEAP3 ZNF329 USE1 PTPRF HTR1A EMILIN1 CHMP1A CXCR3 PACSIN3 IL4R CISH SCLY GRWD1 BATF3 SPON2 NCOR2 SFRP1 CFD SLCO4A1 SSTR2 MAGEC1 GSE1 MAGEA1 DHRS2 ARRB1 FBLN1 FHOD1 MDK RPS6KA1 PLAUR VCX3A INF2 TRIM46 SGSH SLC5A6 FOXF2 ISG15

Column: mmc4.xlsx-ApoptosisMSigDB62_ORdeath-HAMAI_APOPTOSIS_VIA_TRAIL_UP
Caption: Supplementary Table 4
Genes (579): RUBCNL MNAT1 SLC39A6 AGGF1 KRR1 DDX46 CTNNAL1 BCAS2 CROT SACM1L RNMT THAP1 ZNF148 ACADM USP25 RCN2 ZNF486 EPRS1 ZNF611 BLZF1 HSPA4L BCCIP PDS5B FAP ZNF407 RBBP8 TNFRSF6B TENT5A RECQL OSBPL10 PBRM1 SKIC3 TOP2B CEP57 ENAH HELLS CIRSR ZNF85 ITGAV MGLL CEP70 MYO10 EMP1 PHGDH RNF13 IFT74 SORL1 GGH FKBP1A GGNBP2 SMARCAD1 GPX7 AK3 TRMT10C USP47 PIK3CA NIN HMGB1 HMMR SON CEP192 NRGN ATXN3 RSRC2 ST6GALNAC1 CDC5L DNAJB11 APC PROS1 SLC45A2 BMP7 CCK SSB RAI14 SNX13 PHAX RB1CC1 CENPC ZNF44 SKAP2 DEK DOCK10 USP1 LIMA1 GAREM1 WDHD1 XPO1 MYH10 TRPM1 MYL12B ARHGAP10 NPM1 RAD21 PRPF39 AP1AR RORA ITGB3BP CHORDC1 DMXL1 ZNF43 SPDL1 ZBTB11 NKTR TTC1 TCF4 SLK MYEF2 COL9A3 SCML1 DBF4 RLF PTPN13 ZNF107 USP48 BUB1B TRIM24 BNIP3L DNAJC13 MYO5A SEMA3C MRPS31 WBP4 IFI16 ZNF12 ADGRG1 UCHL5 B3GALNT1 RAD17 BASP1 RAD51AP1 GOLGA4 AP3B1 ZCCHC9 MFAP1 IDI1 TASOR2 HIPK2 ATP1B1 PKIB EMC2 ZNF397 MATN2 PSMA4 USP8 TAX1BP1 ZBTB38 DCLRE1C SHTN1 VPS26A KIDINS220 ICE2 CENPF DCT BAZ1B CEP170 NLRP2 SFTPC RMI1 SH3BGRL TRAPPC13 BCLAF1 PCSK5 RPS6KC1 ZDHHC11 ITPR1 CEP63 RALA MAP3K2 DHX36 HPGD ZCCHC2 NOC3L TRIM2 OPTN PPARGC1A ITPR2 TCEAL4 TRIP11 KIAA0319 BDP1 AHI1 STAT1 FAM13B LRRC40 DPP8 ZNF146 CDC42BPA TAOK3 RPGR DLGAP5 IFIH1 ZNF638 CENPH FBXL3 ST3GAL1 KIF20B PARPBP USO1 HDAC2 SLC35G2 BRIX1 ZNF117 TPD52 ZNF644 LIG4 KIF18A EIF2S2 SMARCA2 RESF1 ZC3H15 GYS2 RIOK2 FXYD6 DAAM1 DYNC1I1 PUS7L RAD54B PENK NPDC1 OSTM1 CWC27 TCIRG1 GPR27 MYO9A PYROXD1 DCPH1 KIF15 DNAJA1 KNL1 DYNC2I1 SMC2 RPAP3 PCM1 IPO5 UPF3A ECT2 SMC4 ATP6V1E1 CASP8AP2 BIRC2 PPFIA1 NUCLEOLIN CTSZ OSBPL8 SULF2 NFIB AKAP11 CSPP1 CTTNBP2 SSPN MSH3 SPINK1 RALBP1 PPP4R2 SLMAP NAP1L3 CLDN1 PAIP1 LGALS8 PPIG CETN3 NUSAP1 MBD4 SMC6 GTF2H2 PNN ABCA5 SMC3 ASB5 REV3L NUCB2 CCNH IQGAP2 IGFBP4 VLDLR FYB1 GKAP1 VRK1 RAD18 FXR1 PIR CTSV MGAT4A BCAP29 DDX21 COLQ OBI1 RABEP1 NDC80 RAPGEF6 ZNF302 KRIT1 CCDC47 PPWD1 GLIPR1 TASOR POLQ KIF3A DNAJC1 GPR19 ENOX2 DNAJC7 HSPB2 HAUS3 PPIP5K2 TRAPPC8 NID1 JAG1 SPP1 NSRP1 KIF11 THBD SMS ORC3 G0S2 DZIP1 TUT7 ATM CEBPZ TM7SF3 RBM26 SNX2 PPP2R3A CENPU DNAJC8 ZNF354B ATR SDAD1 FBXO25 RAD50 EIF4EBP3 SULT1C2 SLC38A2 NMI FSTL1 RFC1 RAB27A SNX16 SRSF11 MID1 WRN TMSB15A DNAJC3 NAA15 ERCC5 DDX10 TNPO1 BHLHE41 MAPK6 BAZ2B SUZ12 SLU7 COXFA4L3 WDR11 RNF20 FMOD DIAPH3 SUCO FER RSF1 MTR BAZ1A KIT FBLN5 VPS13C PBK HTATSF1 MPHOSPH10 SACS EIF3A BRCA1 TTK NRIP1 BLM ELSPBP1 CEP290 KNTC1 PLXNC1 ARMC1 CUL2 PAPSS2 ARFGAP1 MYCBP2 PDCD10 ZNF83 UBE3A CREB1 ENPP2 MITF ZNF195 XRCC4 FGF13 SERPINF1 ATAD2 SLF1 IGF1 STRBP MLANA BBX HSPH1 ALDH2 ASAH1 JAKMIP2 GPM6B TCEAL2 NDUFS4 CALD1 MTREX ITGA6 VEZT BTBD7 LLPH NARS1 WWP1 KIF14 HLTF PUM3 HAUS6 ZFYVE16 EIF3J CCDC91 CENPE SLC16A7 MIS18BP1 GCC2 PRPF38B EIF5B METAP2 DYNLT3 GFM1 ACTR3B PIEZO2 ITFG1 ESF1 CLIP1 FERRY3 OSBPL1A TDRD3 SLC27A3 ITGB1 RETREG1 ATG3 ZMYM1 AGTPBP1 CFAP36 IARS1 RDX ARID4B TRIM33 RBM17 SETX SLC4A1AP ADD3 DOCK9 SCP2 SNAPC1 MYO6 STX7 EIF3E APPL1 DPP4 WASHC5 EPB41L3 PI4K2B SEC63 CTNND2 ARFGEF1 ETAA1 PLS3 CSGALNACT2 TBK1 CHMP2B CBX3 CEP350 ANLN PHF3 DEPDC1 GPALPP1 SNX10 PODXL ITSN2 TRIM63 ASPM PHF20L1 TCAF1 CDH19 LUM EEA1 SLC30A5 ZNF654 ZNF430 CHST9 ARHGAP5 CD55 VPS41 CHD1 LUC7L3 NIPBL DCUN1D1 USP12 NUDT12 RWDD1 NT5C PTEN GOLIM4 USP9X KIF23 U2SURP MMD PJA2 RBBP6 SOCS3 PLA1A MNS1 KIF5B STAG2 MKI67 ZCRB1 ARMCX3 GTF2F2 CELF2 EIF2A ZNF22 SNAP25 NUF2 CAST CDH1 GALNT1 TMF1 C1GALT1 YEATS4 THUMPD3 OPA1 PSMD12 ATF7IP ADAM9 PDGFRL DNAJA4 SCAF11 EXOC1 CLEC2B FPGT HAS2 TATDN1 RAMP1 ATL1 GOLGB1 DZIP3 STXBP3 RINT1 TCEA1 ESRRG ARHGAP44 SLC24A3 PCCA AIMP1 OLFM1 IFT81 KTN1 CUL4B PALLD DNM1L NOX4 ZNF257 NKAP MSH2 UFL1 BRCC3 SPG11 ZHX1 AP1S2 PIBF1 FST ARHGAP11A TCEAL3 ITM2A NAP1L1 POLK SEC62

Column: mmc4.xlsx-ApoptosisMSigDB62_ORdeath-HERNANDEZ_MITOTIC_ARREST_BY_DOCETAXEL_1_DN
Caption: Supplementary Table 4
Genes (37): IGFBP1 H4C3 CDK2 RASGRF1 CDK1 CAPG MAN1A1 KLRK1 DTL LTBP3 ADGRL2 CASP7 SDC2 PDGFRA CKS1B TUBB FBXO5 SEMA4C RGS2 POLD3 CDC6 DPYSL2 PLOD2 SLC29A1 FIS1 GLRX CDH11 FHL2 PMEL RBL1 PDGFC UBE2C GBE1 SNAI2 CTHRC1 MAF CLEC2B

Column: mmc4.xlsx-ApoptosisMSigDB62_ORdeath-HERNANDEZ_MITOTIC_ARREST_BY_DOCETAXEL_1_UP
Caption: Supplementary Table 4
Genes (33): AGT FABP3 TCEAL9 GAGE12I GPC3 SPP1 NEK2 BCHE VEGFC TMEM98 LIX1L TACR1 MAGEA10 GYG2 RGCC H2BC21 DUSP1 SGK1 CCL21 CGA SFRP1 ABI3BP WNT5A TNFRSF11B TIMP3 DAPK1 ELAVL2 PRAME EMP3 EDNRB WDR44 ITM2A VAMP8

Column: mmc4.xlsx-ApoptosisMSigDB62_ORdeath-HERNANDEZ_MITOTIC_ARREST_BY_DOCETAXEL_2_DN
Caption: Supplementary Table 4
Genes (18): VCAN GALNT3 NCS1 CCN1 TNNI3K A2M EGR1 TAT MST1R ZNF232 TGFBR3 CDH1 SPRY1 PPP1R3F ITGB2 EGFL7 FXYD3 SCD

Column: mmc4.xlsx-ApoptosisMSigDB62_ORdeath-HERNANDEZ_MITOTIC_ARREST_BY_DOCETAXEL_2_UP
Caption: Supplementary Table 4
Genes (64): ELMO1 CKS2 SOD2 KLRK1 CSF1 LCP1 ABCA1 PRKD3 SQSTM1 MT2A MAF NT5E MBOAT7 H4C3 THBS2 PHLDA1 TYRP1 GATA3 H2AC6 RGP1 LUM MGST1 TFF1 MARCKSL1 PRSS23 MTA3 MCU C11orf68 H4C2 SLC1A5 ITM2A LAMA4 HHEX APOH SPTSSB HMGA1 DCT IL33R DMWD CD3D CD69 PLAU PLAT SGCB MAP7 S100A2 GAGE8 TMEM158 ASNS ETV4 FOLR1 SELENOP MT1X TYR PLK1 KLF9 LAMA1 ARPC1B CD68 CD47 IL32 GADD45A TPR ARRDC4

Column: mmc4.xlsx-ApoptosisMSigDB62_ORdeath-INDUCTION_OF_APOPTOSIS_BY_EXTRACELLULAR_SIGNALS
Caption: Supplementary Table 4
Genes (27): ADORA1 BTK DEDD2 NDUFA13 BAX DEDD BID PTH DAXX DIABLO DAP3 SSTR3 PDCD6 RIPK3 CASP8AP2 SST TNFRSF25 MAP3K5 DAP CRADD FADD DPF2 CFLAR DAPK1 PRKCA FASTK CD38

Column: mmc4.xlsx-ApoptosisMSigDB62_ORdeath-INDUCTION_OF_APOPTOSIS_BY_INTRACELLULAR_SIGNALS
Caption: Supplementary Table 4
Genes (24): CUL3 SFN TP53 BRCA1 CUL2 CUL4A ABL1 PCBP4 LGALS12 CIDEB DYRK2 IFI16 BCL3 CDKN1A CDIP1 BAX TP73 RNF7 CUL5 CHEK2 AIFM1 CIDEA CUL1 PML

Column: mmc4.xlsx-ApoptosisMSigDB62_ORdeath-KEGG_APOPTOSIS
Caption: Supplementary Table 4
Genes (86): TP53 IKBKB IL3 RIPK1 ENDOG CAPN2 PRKACB NFKB1 BIRC3 PRKAR2A TNFRSF10C DFFA PRKACG IKBKG CASP7 XIAP PIK3CB CASP3 CASP6 PIK3R2 PRKX CSF2RB NTRK1 BAD PRKACA BCL2 EXOG FASLG TNFRSF1A CASP9 IL1R1 PRKAR1A AKT1 BIRC2 ENDOD1 PPP3R2 PIK3R1 BCL2L1 AIFM1 TNFSF10 IRAK3 MAP3K14 PPP3R1 APAF1 TRAF2 IL1B NGF IL3RA TNFRSF10D IRAK4 AKT2 DFFB AKT3 TNFRSF10B BID CASP8 PPP3CB PRKAR1B CHP2 NFKBIA CAPN1 PIK3R5 PIK3R3 CASP10 PIK3CD PIK3CA TNF ATM FADD PIK3CG MYD88 CHUK TRADD RELA IRAK1 PRKAR2B CFLAR IL1A TNFRSF10A IL1RAP BAX PPP3CC PPP3CA CYCS IRAK2 FAS

Column: mmc4.xlsx-ApoptosisMSigDB62_ORdeath-MARTORIATI_MDM4_TARGETS_NEUROEPITHELIUM_DN
Caption: Supplementary Table 4
Genes (161): RUFY3 TP53INP2 C14orf132 SCG3 ABCD2 CSF1R CX3CR1 MRC1 UBXN2A KIAA0408 CDK5R1 JAKMIP2 HAND2 NOL4 SPATA6 FRMD5 TAL1 CDK2AP2 EGFL6 KAT2B SCARA3 MYB ZBTB18 ADGRG1 NSG1 INA JAM2 IRF2BPL IGFBPL1 CADM4 ITGB8 ENY2 HEMGN SLC17A6 UNCX TBR1 KIF21A CSF2RB SANBR SYT11 POU3F4 TCAF1 CORO1A CACNG4 DLX5 BCL11A ARLN PLCXD2 PRMT8 BHLHE22 RNF182 SATB1 BRSK2 PDGFRA ZRANB1 ZMAT1 CNOT2 CD1D ID4 AGO1 FGD4 C1QB ELAVL3 SKOR1 RTN1 TTYH1 CXCL13 RND2 TAL2 LY86 MPPED2 ST18 RUNX2 OXCT1 GSX1 NCAN ST8SIA4 TYROBP STMN3 CD53 SLC4A5 SPAST GREM2 DCX CTSC PGM2L1 APC2 DBX1 FSTL5 GPM6B HSD17B11 NEUROD4 HPGD SHOX2 NEUROG1 PNPLA8 MAP2 RSPO2 PPP1R17 ZCCHC18 FOS MTURN DACH1 HDAC9 PKIA MAPK10 ALDH1A1 MYT1 RGS4 F13A1 CADPS GDAP1 NAP1L2 FMN2 RHBDL3 DMRTA2 NEUROD1 PAK1 TLCD4 ACSS1 RBL1 SGK3 RNH1 RIPPLY3 PKNOX1 NUDT21 CNR1 FYN INSIG1 ERMAP VCAM1 LRRN1 PEA15 CFL2 STMN2 RAPGEF5 EOMES PARP9 ELAVL4 TMEM26 SCRN1 NHLH2 EDNRB FABP7 LOC728392 TSPYL4 GFRA1 FOXG1 ATAT1 KCNA5 ARCN1 MDM4 ELAVL2 STX3 ASCL1 MAF SCG5 CNMD REM2 LST1 MEGF9

Column: mmc4.xlsx-ApoptosisMSigDB62_ORdeath-MARTORIATI_MDM4_TARGETS_NEUROEPITHELIUM_UP
Caption: Supplementary Table 4
Genes (169): FOXB1 FBXW9 MAB21L3 ERCC5 LRRFIP1 DNAI1 CTHRC1 NOMO1 DDX3Y NDUFB6 CCND2 EGLN1 FOXL2 SNAI1 ENG PLA2G12A CDC34 PIERCE1 PFKL BAX ADM PTP4A3 GRIA3 LYPD1 TP53 CTSE SF3B5 IFT20 HK2 TRIM27 PLXDC2 NAV1 GALK1 TP53INP1 PLK2 PRELID2 ADGRG3 FAM181B ALDH4A1 ASS1 P3H2 DDIAS TAP1 CPNE2 ZNF688 SRRM2 GRHPR GPC3 POLR2K SLC39A7 DDIT4L CKAP2 CEP15 MYC RBM38 CAD SESN2 FGF19 BHLHE40 HSPA1B SERPINE2 CPPED1 TRIM6 PTPN14 AGPAT5 KRT19 CDKN1A EXOC4 SNRPF SLC2A1 SLC2A3 FAM162A WNT3A LPP LIN28A CDK6 GGTA1 EI24 SLC19A2 ITGA9 ESRRG P4HA1 MAP3K20 SYNM DDIT4 PFDN2 HNRNPA1 TMEM255A COMMD3 ARRDC3 IGF2R S100A10 PIEZO1 ANKRD37 WNT10B ANO3 NME4 BNIP3 DAPK1 MIX23 PGK1 TIMM17A ID1 NKX6-2 PHLDA3 CALD1 CCND1 DUSP5 NR6A1 VEGFA AK1 PGM1 PROS1 PRTG ARAP2 LNPEP C12orf75 GPI FAT1 VCAN PALM2AKAP2 RNF126 TBX3 DEF6 CEP170B RPS19 SALL4 RNF169 EIF4EBP1 LDHA PMAIP1 ACTN1 MTM1 EPHX2 IGDCC4 TPD52L1 MT2A TPI1 TNC ZMAT3 MT1A ERO1A KLHL26 BEX1 PFKP PIDD1 FOXO3 CD81 ZNF365 PEG3 AEN RPL36 RPGRIP1 MAPKAPK3 COX6B2 PTK7 CCNG1 HIGD1A ALDOA EGLN3 SLC66A3 DCXR PERP PSRC1 ITGA8 FBN2 CPT1C FST GTSE1

Column: mmc4.xlsx-ApoptosisMSigDB62_ORdeath-NEURON_APOPTOSIS
Caption: Supplementary Table 4
Genes (17): CDK5 GDNF BNIP3 NLRP1 AKT1S1 PPT1 BID BAX RASA1 BCL2 GRIK2 PCSK9 TGFB2 SOD1 CDK5R1 NF1 GRM4

Column: mmc4.xlsx-ApoptosisMSigDB62_ORdeath-PID_CASPASE_PATHWAY
Caption: Supplementary Table 4
Genes (52): TFAP2A CASP4 DFFB NUMA1 GZMB SATB1 CASP2 TRAF2 TNF BIRC2 RIPK1 TRADD LMNB2 SLK LMNA PRF1 APAF1 CFL2 DFFA MADD CRADD ARHGDIB BAX PARP1 CASP6 GAS2 XIAP CASP7 TNFRSF1A CYCS PTK2 BID ACTA1 PIDD1 CASP9 TOP1 BIRC3 KRT18 MAP3K1 CASP1 SPTAN1 LMNB1 SREBF1 BCL2 LIMK1 GSN CASP10 CASP3 APP VIM DIABLO CASP8

Column: mmc4.xlsx-ApoptosisMSigDB62_ORdeath-RAMJAUN_APOPTOSIS_BY_TGFB1_VIA_MAPK1_DN
Caption: Supplementary Table 4
Genes (8): BID ATF5 DDIT3 EGLN3 TRIB3 NR4A1 E2F1 SGPL1

Column: mmc4.xlsx-ApoptosisMSigDB62_ORdeath-RAMJAUN_APOPTOSIS_BY_TGFB1_VIA_MAPK1_UP
Caption: Supplementary Table 4
Genes (6): CARD10 BMF HSPA1B BCL2L11 TP53INP1 SH3GLB1

Column: mmc4.xlsx-ApoptosisMSigDB62_ORdeath-RAMJAUN_APOPTOSIS_BY_TGFB1_VIA_SMAD4_DN
Caption: Supplementary Table 4
Genes (8): TNFRSF10B ATM EYA2 CASP7 BCL2L1 DAPK1 EGLN3 MAPK8IP1

Column: mmc4.xlsx-ApoptosisMSigDB62_ORdeath-RAMJAUN_APOPTOSIS_BY_TGFB1_VIA_SMAD4_UP
Caption: Supplementary Table 4
Genes (7): BCL2L11 PDCD6IP TNFAIP3 CD40 BMF TGFB1 TRIB3

Column: mmc4.xlsx-ApoptosisMSigDB62_ORdeath-REACTOME_APOPTOSIS
Caption: Supplementary Table 4
Genes (142): PSMD6 PSMA6 RIPK1 PLEC CASP8 TFDP1 GZMB YWHAB PRKCQ CDH1 CTNNB1 H1-0 PSMD12 PSMB2 PSMB7 DYNLL2 PSMD3 PSMB10 STK24 GAS2 KPNA1 BIRC2 ROCK1 TNFRSF10B PSMA4 PSMC5 CASP7 PSMD11 PAK2 H1-4 CFLAR UNC5A TNFRSF1A APC LMNA RPS27A MAPT MAGED1 E2F1 FADD LMNB1 BCL2L11 PSMB5 PSMA8 PSMB1 PSMD13 CASP3 BCAP31 PSMC2 DYNLL1 DCC BMX PSMC3 DAPK1 DSP PSMD1 PSMA1 DFFB PSMB8 TNF HMGB2 PTK2 TRAF2 APPL1 BBC3 OCLN CYCS ADD1 ACIN1 PSMF1 CASP6 UNC5B PSMA2 BCL2 XIAP PSME1 BAD H1-5 PSMA7 DAPK3 PSMD5 PSMD14 GSN TRADD H1-1 PSMD7 DFFA PSMC4 FAS MAPK8 BCL2L1 PSMB3 BID UBA52 BAX PSMD8 PSMD10 DSG2 PSMA5 SPTAN1 TJP2 PSMD4 BMF CASP10 DBNL TNFSF10 PSMC1 PMAIP1 STK26 PSMB9 FASLG HMGB1 PSME4 KPNB1 VIM DSG1 SATB1 PPP3R1 DNM1L AKT1 CASP9 TJP1 BAK1 PSMA3 PSMD2 PSMD9 PSMB6 H1-2 FNTA PSMC6 PKP1 PRKCD PSMB4 APAF1 DIABLO DSG3 DAPK2 ARHGAP10 TP53 H1-3 NMT1 PSME2

Column: mmc4.xlsx-ApoptosisMSigDB62_ORdeath-REACTOME_APOPTOSIS_INDUCED_DNA_FRAGMENTATION
Caption: Supplementary Table 4
Genes (13): DFFB DFFA CASP3 KPNB1 H1-1 H1-2 H1-0 H1-3 H1-5 KPNA1 H1-4 HMGB2 HMGB1

Column: mmc4.xlsx-ApoptosisMSigDB62_ORdeath-REACTOME_APOPTOTIC_CLEAVAGE_OF_CELL_ADHESION_PROTEINS
Caption: Supplementary Table 4
Genes (11): OCLN DSP CASP3 DSG2 TJP1 DSG1 CDH1 TJP2 CTNNB1 PKP1 DSG3

Column: mmc4.xlsx-ApoptosisMSigDB62_ORdeath-REACTOME_APOPTOTIC_CLEAVAGE_OF_CELLULAR_PROTEINS
Caption: Supplementary Table 4
Genes (37): FNTA CASP3 ROCK1 TJP1 BIRC2 CASP7 SPTAN1 DSG1 STK24 GAS2 PRKCD BMX VIM PRKCQ ACIN1 DSG2 PTK2 ADD1 APC DSP CDH1 MAPT PLEC OCLN LMNB1 PKP1 LMNA TJP2 GSN CASP6 SATB1 DSG3 BCAP31 STK26 CASP8 CTNNB1 DBNL

Column: mmc4.xlsx-ApoptosisMSigDB62_ORdeath-REACTOME_APOPTOTIC_EXECUTION_PHASE
Caption: Supplementary Table 4
Genes (51): BIRC2 H1-1 SATB1 ADD1 TJP2 CASP6 PRKCQ H1-2 KPNB1 H1-4 STK24 HMGB2 CDH1 DSG3 VIM ROCK1 TJP1 BCAP31 ACIN1 PRKCD DBNL STK26 PAK2 DSG2 BMX GAS2 LMNB1 GSN PKP1 OCLN CASP3 CASP8 SPTAN1 DSP H1-3 MAPT DNM1L DSG1 KPNA1 H1-5 CTNNB1 PLEC H1-0 LMNA DFFA FNTA DFFB APC PTK2 CASP7 HMGB1

Column: mmc4.xlsx-ApoptosisMSigDB62_ORdeath-REACTOME_CELL_DEATH_SIGNALLING_VIA_NRAGE_NRIF_AND_NADE
Caption: Supplementary Table 4
Genes (58): ARHGEF18 ARHGEF11 BAD ITSN1 APH1B ECT2 NGEF AATF APH1A KALRN CASP3 ARHGEF6 SOS2 MCF2 NGFR FGD1 ARHGEF4 NGF VAV1 FGD4 OBSCN YWHAE ARHGEF16 BCL2L11 PSEN2 PLEKHG2 SOS1 ARHGEF9 AKAP13 TIAM2 PSENEN FGD2 ARHGAP4 ITGB3BP PREX1 ARHGEF17 PSEN1 TIAM1 MAPK8 NCSTN ARHGEF12 FGD3 ARHGEF2 RAC1 RPS27A TRAF6 UBA52 CASP2 RASGRF2 MAGED1 VAV3 ARHGEF3 ABR NET1 BEX3 SQSTM1 TRIO RASGRF1

Column: mmc4.xlsx-ApoptosisMSigDB62_ORdeath-REACTOME_EXTRINSIC_PATHWAY_FOR_APOPTOSIS
Caption: Supplementary Table 4
Genes (13): CFLAR TRAF2 CASP8 FAS TNFSF10 CASP10 RIPK1 FADD FASLG TNFRSF1A TNFRSF10B TNF TRADD

Column: mmc4.xlsx-ApoptosisMSigDB62_ORdeath-REACTOME_INTRINSIC_PATHWAY_FOR_APOPTOSIS
Caption: Supplementary Table 4
Genes (29): XIAP NMT1 DYNLL1 BAD BCL2 PPP3R1 CASP9 CASP3 PMAIP1 CYCS BAK1 AKT1 BCL2L11 MAPK8 BBC3 BAX BID BCL2L1 TP53 BMF APAF1 CASP7 DIABLO YWHAB GZMB E2F1 CASP8 TFDP1 DYNLL2

Column: mmc4.xlsx-ApoptosisMSigDB62_ORdeath-REACTOME_NRAGE_SIGNALS_DEATH_THROUGH_JNK
Caption: Supplementary Table 4
Genes (43): ARHGEF9 OBSCN NGF VAV1 ARHGEF17 ARHGEF16 AATF TRIO RASGRF2 MAPK8 VAV3 ARHGAP4 ARHGEF4 BAD KALRN RAC1 BCL2L11 FGD3 TIAM2 PLEKHG2 ARHGEF12 ARHGEF18 NET1 SOS1 PREX1 ARHGEF11 TIAM1 ARHGEF6 SOS2 AKAP13 FGD4 MAGED1 FGD2 ECT2 NGFR ARHGEF3 FGD1 RASGRF1 ARHGEF2 NGEF ITSN1 MCF2 ABR

Column: mmc4.xlsx-ApoptosisMSigDB62_ORdeath-REACTOME_NRIF_SIGNALS_CELL_DEATH_FROM_THE_NUCLEUS
Caption: Supplementary Table 4
Genes (14): NCSTN TRAF6 APH1A PSEN1 APH1B SQSTM1 PSENEN MAPK8 ITGB3BP NGFR UBA52 RPS27A NGF PSEN2

Column: mmc4.xlsx-ApoptosisMSigDB62_ORdeath-REACTOME_REGULATION_OF_APOPTOSIS
Caption: Supplementary Table 4
Genes (56): UNC5B PSMA8 PSMD4 PSMD2 MAGED1 PSMC1 PSMA1 DCC PSMF1 UNC5A PSMB6 PSMD7 PSMA7 PSMA6 DAPK2 UBA52 ARHGAP10 PSMB1 PSMD3 PSMB2 APPL1 PSMB10 PSMC3 PSMA4 PSME4 DAPK3 PSMC4 PSMD14 PSMB9 PSMD9 PSME1 RPS27A PSMD12 DAPK1 PSMB5 PSMA3 PAK2 PSMB7 PSMA5 PSMB4 PSMA2 PSMD11 PSMD13 PSMC6 PSMD5 PSMC5 PSMD10 PSMB3 CASP9 CASP3 PSMC2 PSME2 PSMD8 PSMB8 PSMD6 PSMD1

Column: mmc4.xlsx-ApoptosisMSigDB62_ORdeath-REACTOME_ROLE_OF_DCC_IN_REGULATING_APOPTOSIS
Caption: Supplementary Table 4
Genes (10): DAPK3 CASP3 DAPK2 UNC5A MAGED1 DAPK1 UNC5B APPL1 DCC CASP9

Column: mmc4.xlsx-ApoptosisMSigDB62_ORdeath-REGULATION_OF_NEURON_APOPTOSIS
Caption: Supplementary Table 4
Genes (12): NF1 PPT1 GRM4 PCSK9 GDNF RASA1 CDK5R1 AKT1S1 CDK5 TGFB2 SOD1 BAX

Column: mmc4.xlsx-ApoptosisMSigDB62_ORdeath-SA_CASPASE_CASCADE
Caption: Supplementary Table 4
Genes (19): SCAP CASP10 BIRC3 SREBF1 APAF1 SREBF2 XIAP DFFA PARP1 FASLG CASP8 CASP9 FAS BIRC2 CASP7 GZMB CASP3 DFFB PRF1

Column: mmc4.xlsx-ApoptosisMSigDB62_ORdeath-SA_FAS_SIGNALING
Caption: Supplementary Table 4
Genes (9): BCL2 FAS ENDOU FASLG CFL1 CASP8 CASP3 CFLAR PDE6D

Column: mmc4.xlsx-ApoptosisMSigDB62_ORdeath-YAN_ESCAPE_FROM_ANOIKIS
Caption: Supplementary Table 4
Genes (24): CX3CL1 LTA SLFN12L STAT1 DDIT3 MMP2 NOS2 EIF2AK2 BCL2L11 HLA-E HLA-DMA CFB CXCL10 VCAM1 RSAD2 CCL5 CD44 NFKB1 STAT2 IRF7 ALDH3A1 IL15 IRF1 CCL20

Column: mmc4.xlsx-ApoptosisMSigDB62_ORdeath-ZEILSTRA_CD44_TARGETS_DN
Caption: Supplementary Table 4
Genes (7): CFLAR TNFRSF12A CASP1 TNFRSF17 DAXX BAK1 PARN

Column: mmc4.xlsx-ApoptosisMSigDB62_ORdeath-ZEILSTRA_CD44_TARGETS_UP
Caption: Supplementary Table 4
Genes (7): HTRA1 CAPN2 BOK TNFRSF14 TNFRSF21 AGT RELT

Column: mmc1.xlsx-WNTorFZD_MSigDB62_unrestricted-BIOCARTA_WNT_PATHWAY
Caption: Supplementary Table 1
Genes (26): PPARD CCND1 GSK3B NLK BTRC CTBP1 PPP2CA TLE1 FZD1 MAP3K7 FRAT1 WIF1 WNT1 CSNK2A1 DVL1 TAB1 APC CTNNB1 MYC HDAC1 AXIN1 SMAD4 LEF1 CSNK1D CREBBP CSNK1A1

Column: mmc1.xlsx-WNTorFZD_MSigDB62_unrestricted-FEVR_CTNNB1_TARGETS_DN
Caption: Supplementary Table 1
Genes (550): PRDX4 IFFO2 IMPA2 ACP1 DRG1 ALG6 CCT3 MELK CDKN3 CTCF DCK PPP1CB MATN2 ACAT2 NMRAL1 RRP15 MRPL1 PRIM2 STMN1 TMPO INVS CCP110 CTNNB1 GRSF1 UCHL3 CYP3A43 TRIP6 XRN2 PCDH8 SMOC2 MSI2 TCP1 CHEK1 HMGN2 SOS2 UBAP1 GTPBP10 GNAI3 LBR EIF3L NAP1L1 PAPOLA CCT4 E2F5 HMGA2 CCND1 HBB CYP2C9 ZNF24 CETN3 MCM5 VMA21 PIK3R1 SLC12A2 KPNA2 H2AZ1 PIWIL2 ADSL KIF5B PMS1 CBX5 CDK1 NUP62 RBBP4 EIF4A1 PSMB7 RGCC WEE1 SRRM1 HMGN1 TERF1 MRPL13 AURKB NASP NAA15 HMGB1 LIPG EIF3E CA2 SHMT1 PDX1 SKP2 BORA CIP2A COQ8A TCF19 CCNE2 DMD MRPS22 PKDCC GLRX3 SH3BGRL TYMS HBA2 CNN3 HELLS RNF138 SPATA24 DEK SLC18A2 KNSTRN CENPW MTBP GTPBP4 SLC40A1 SP3 CFI PITRM1 ARHGAP27 TRIP13 SFRP5 DIS3 EED ZFHX3 FKBP3 LSM2 FEN1 POLA1 RRS1 CREB1 SLC25A5 EXO1 TRAIP SLC37A2 CAPRIN1 CSRP2 MYB KIF23 SLBP TIMELESS ERGIC1 PNN CNNM3 ILF3 TGFBR1 DDIAS TTK MCM7 HADH FIGNL1 HDGF SRSF7 CHTF8 PCLAF NUP210 RASA3 MRE11 KDM1B SMC1A TOX APEX1 HSPA8 ASF1B POLB SQOR MIS18BP1 DTYMK POLE2 SNRPB2 TUBA3D DDX21 SKA1 MKI67 CENPO MOGS SMYD5 CENPE NINL DDX1 CCNA2 HGH1 LPP TIAM1 LIPT2 H2BC18 MAGT1 REG4 CTBP2 RPL32 SDC4 SMPD4 PFKP CYP2C18 BUB1 TPMT GFER SMC6 DCAF17 AHCYL1 HAT1 CDCA4 SCOC RFC1 CDC6 LIG1 EPHB2 CCND2 DSCC1 AAGAB GINS1 BCL7C CPT1A WDR12 PPP2CA PSMC3IP PAICS SRSF2 SP1 DHFR RTL10 RSRC2 ZDHHC2 NXT1 TRMT6 MEIS2 MCM3 IFT70A EPHB4 TMEM107 SLC13A1 FBXO5 CASP8AP2 PRELP UBQLN2 ACP2 CBLL1 BIRC5 SRSF1 HIKESHI GART TRIM27 MBNL3 TUBB CMTR2 MRPL3 CD2AP E2F1 SRSF3 CUBN KNTC1 CENPP TRIM37 FGD1 SF3A3 SFPQ IVD MSH3 AQP1 AKR1B1 NDUFAF1 CFAP20 CHEK2 CLDN2 SCLT1 NACA ELP1 IDE RPL12 ETAA1 NOLC1 AXIN2 HMGN5 PPID KIF22 CCNB2 POLR1F NOTCH2 CYP3A5 LYPLA1 RSF1 PHGDH STRAP CTPS1 SFRP1 HASPIN P2RY6 C5orf34 DNAAF2 NUCLEOLIN RWDD3 BCOR EZH2 PWP2 ZFP62 CENPH TFB2M KIFC1 TMA16 STYX UCHL5 FGF1 KCNQ1 KCNN4 GJB3 CRIM1 RFC3 RMDN3 RUVBL1 PRPS2 PPAT NCAPD2 ARGLU1 G2E3 HMGB3 RFC4 GSTM1 RAD54L PABPC1 REG1A LIMD1 PPARG RGS12 CRP ZNF148 PECR SPPL2A SCARB1 LSM5 DNMT1 SEMA5A CTC1 PDS5B EGFR YWHAZ NFIX GRWD1 CENPI BRCA2 TRMT11 ZNF593 SSRP1 EIF3M ZNF207 TM9SF2 CDT1 GEMIN4 EIF2A RACGAP1 SLC46A1 C5orf24 CCT5 CES1 SLC19A1 ELF2 DHX36 XPO1 HNRNPR MTHFD1 EVL MSH6 BTF3 KAT2A TUBE1 RAD1 RPS24 CNOT7 ASCL2 PPP2R3A CHAF1B IFITM2 MTF2 HNRNPAB TFAM PRIM1 KCNE3 PRPF4 CDC7 RAB1A BRCA1 ADD3 AP3B1 RRM1 EIF2S1 SF3B1 NUP155 SRSF6 TMPRSS15 PQBP1 FGFBP1 AFP RPS6KA6 BUB1B DCTD UTP3 ESRRG HAUS8 THOC1 KIF20A SYCP3 CDV3 ARHGAP5 PSMA1 ENPP3 ROCK1 LRAT POLD1 ECT2 DLD CKAP2 FASTKD2 TMEFF1 PTEN NOP58 ANKRD10 NSMCE4A VRK2 NRM POLR1B SET AASDHPPT GCDH EEFSEC SMYD2 EIF3F RHOBTB3 FBL SHCBP1 HMGB2 H2AC7 FOXM1 SMYD4 MCM2 ZNF548 FBP1 FRAS1 ROR2 HEMGN POLE LUC7L NEUROG3 MATR3 GNPNAT1 COA6 CDC20 TAF9 RAD51 ZNHIT6 TIMCC NUF2 MCM4 CLPX SMARCA5 MSH2 TRIM28 MTRR SOX4 ORC6 ERH SNX5 HAUS6 SOX9 U2SURP CBFB TCF12 ICE1 AQP4 DDX5 RBMXL1 VBP1 CMSS1 CCT2 SERPINE2 EIF5 EEF1D ZGRF1 SDC2 SGPP1 CENPL BCAS2 CD44 PLA2G4A SLC4A7 EHF RAD51AP1 RPGR RRM2 ADRA2A DHX15 EIF3A KIF18A ANAPC5 RAD21 PA2G4 GMPS CDO1 NRIP1 SNRPD1 TRNT1 FZD1 RFC2 LRIG1 USP14 ATP5PF RRP1B PRC1 ARF6 UBE2E3 HDAC2 RB1CC1 BLTP2 METTL13 NOTCH1 NUTF2 POLD2 TUBGCP2 SPAG5 SSB SARNP PCNA USP1 OTC HSF1 CARNMT1 ADA IMPDH2 RPA1 PPP2R5E EIF2S2 UNG CBX1 CYBRD1 RIDA TOP2A MACROH2A1 ZNF277 CRYM WTAP NCOA4 SYT11 EPHB3 PSMA6 APPBP2 EIF2S3 SMC3 CARD11 ABHD17B NNT SECTM1 CAPRIN2 LARP4 MCM6 NOP56 INCENP GCFC2 RPL3 CDC25C PAPSS2 HPF1 CHTF18 DIAPH3
